Source: Rummagene, which extracts columns of genes from supplementary tables. Genes are given as human symbols even where the study used another organism, and not in the table's order.

Genes (124): CBS, CCM2L, CMTM1, COL1A1, DOCK6, DOK3, EFNA5, EPN1, EVI2B, FAM20C, FCN1, FCN2, FGFBP3, FKBP8, FOLR3, FUT2, GADD45B, GPR183, GPR27, GSG1L, HAS1, IGF2BP2, IMMP1L, INSL3, JUNB, KCND1, KDM6B, KLF4, KLF5, KLRB1, LCP2, LILRB2, LOXHD1, LRCH4, LRFN1, MAB21L3, MCEMP1, METTL18, MIIP, MMP17, MMP9, MROH6, MUC19, NCF4, NCKAP5L, NFE2, NFKBIE, NUCB1, OSGIN1, PAQR4, PGBDF, PILRA, PLCB3, PLEC, PLEKHM2, PLEKHN1, PLP2, PNPLA1, POR, PPL, PPP1R15A, PPP1R18, PRAM1, PRKRIP1, PRR14, RAB3IL1, RALY, RASIP1, REM2, RGS14, RGS17, RGSL1, RHBDF2, ROGDI, RUMY3, SBNO2, SCAND1, SCYL1, SEMA6B, SERINC2, SERPINA11, SH3BP1, SH3GL1, SIGLEC5, SLC66A2, SLC9A1, SLIT1, SMTN, SPHK1, SPI1, STRN4, TAFA1, TBKBP1, TGFB1, TICAM1, TMEM132D, TNIP1, TNK2, TNRC18, TNS1, TOM1, TP53I11, TRIOBP, TSC22D4, TUBB4B, UBE2S, UBTD1, UGT2B17, UNC5A, UTS2, WAC, WASF1, WFDC12, ZBTB17, ZC3H3, ZDHHC12, ZFP36, ZFPL1, ZMIZ1, ZNF213, ZNF287, ZNF439, ZNF793, ZYX
Column: mmc2.xlsx-Sheet2-Unnamed_0
Caption: Supplementary data 2

Genes (49): AIM2, APOBEC3A, APOBEC3B, BST2, CCL8, CXCL10, DDX60, DHX58, DTX3L, EIF2AK2, GBP1, HERC5, IFI16, IFI27, IFI44, IFI44L, IFI6, IFIH1, IFIT1, IFIT2, IFIT3, IFITM1, IFITM3, IRF7, LGALS9, LILRB1, MX1, MX2, NT5C3A, OAS1, OAS2, OAS3, OASL, PARP9, PLSCR1, PML, RIGI, RSAD2, RTP4, STAT1, STAT2, TLR3, TLR7, TREX1, TRIM22, TRIM34, TRIM5, TRIM6, ZBP1
Column: mmc4.xlsx-Sheet2-Unnamed_0; mmc5.xlsx-Sheet2-Unnamed_0
Caption: Supplementary data 4

Paper: PMC9912041
